Paper: PMC3928101
Source: Rummagene, which extracts columns of genes from supplementary tables. Genes are given as human symbols even where the study used another organism, and not in the table's order.

Column: 1476-4598-13-28-S1.xlsx-Camps_TableS5-Unnamed_13
Caption: and 35 million reads per sample. After filtering, sequencing reads with a length between **1**  Additional file 1: Table S1MicroRNA-seq analysis. Details are given on analysis output at different stages. Table S2. MicroRNAs detected in MCF-7 cells by microRNA-seq. Table S3. MicroRNAs commonly detected by microRNA-seq and Agilent microRNA arrays in MCF-7 cells. Table S4. MicroRNA-seq data for microRNAs within 50 kb distance of a HIF binding site. MicroRNA microarray data also included when available. Table S5. microRNAs encoded within a coding gene sequence. MicroRNA-seq and mRNA microarray expression of corresponding host gene are provided. Table S6. Pairs of microRNA and host genes with low coordination between their expression. Information included as in Table S5. Significant up- and down-regulations are highlighted in red and green, respectively. Table S7. Microarray data for genes involved in the microRNA processing. Table S8. Primers used in the qPCR analysis. Table S9. Comparison with previously published hypoxia studies. MicroRNAs reported to be hypoxia regulated in previous studies are included and the regulation is indicated as up (up-regulated) and down (down-regulated). Concerning our data, microRNAs found significantly regulated at each hypoxia time (16 h, 32 h and 48 h) as well as HIF binding sites identified are included. Hypoxic regulations determined by qPCR are indicated with*. Table S10. Differential expression of microRNA processing genes using data from published hypoxia studies. Significant changes are highlighted in red (for up-regulation) and green (for down-regulation). Note for Table S2 to Table S7 and Table S10: microRNAs or genes (Tables S7 and S10) are arranged in numerical order for ease of reading. Fold change (FC) in linear scale (hypoxia vs normoxia) and p-value before and after multiple test correction (adj.p-val) are shown for each microRNA and gene at each hypoxia time (only adj.p-val is shown in Table S10). Platform specified at the header when multiple data sets are displayed in the same table  Click here for file
Genes (116): ABCF1 ABLIM2 AOPEP AP1B1 ARB2A ARHGEF11 ARRB1 ATAD2 ATP5MK CALCR CAPN15 CBX5 CCDC186 CDC73 CHM CLCN5 CNNM4 COPZ1 COPZ2 CPSF1 CTDSP1 CTDSP2 DDR1 DDX5 DGCR8 DHX30 DNMT3A DPCD DPH6 DSCAM ECHS1 EGFL7 EIF4H EVL FADS1 FBXW7 FOCAD GABRE GCN1 GPC1 HAUS4 HS3ST3A1 HTR2C HUWE1 IGF1R JMJD1C KANSL2 KLHL25 KRIT1 L2HGDH LDLRAD4 LFNG LIMA1 LMBRD2 LPP LYRM4 MAP2K4 MAP7D2 MAPK8IP3 MCM7 MRE11 MYO5C NDE1 NFATC2IP NFYC NHERF1 NSRP1 OSBP2 PANK1 PANK3 PDHX POLR3F PPARGC1B PPFIA1 PPP3CA PTBP1 PTK2 PYROXD2 R3HDM1 RAB40B RCL1 RNF130 RXRA SCRIB SDCCAG8 SEC24B SH3TC2 SHANK2 SHOC2 SIDT1 SKA2 SLIT2 SMC4 SORCS2 SPATA13 SREBF1 SRSF2 STRN3 SYT1 TANGO2 TLE3 TLN2 TMEM164 TMEM245 TNPO1 TPCN2 TPST2 TRIM25 TTF2 UCKL1 UGCG VPS39 WDR26 WDR44 WWP2 XKR6

Column: 1476-4598-13-28-S1.xlsx-Camps_TableS6-Unnamed_7
Genes (15): AOPEP DPCD DSCAM FBXW7 L2HGDH LPP MCM7 NFYC PTK2 SMC4 SREBF1 TMEM245 TTF2 VPS39 WWP2

Column: 1476-4598-13-28-S1.xlsx-Camps_TableS7-Supplementary_table_7
Genes (19): ADAR ADARB1 AGO1 AGO2 AGO3 AGO4 DDX5 DGCR8 DICER1 DROSHA HNRNPA1 KHSRP PRKRA RAN SRRT TARBP1 TARBP2 TRIM32 XPO5

Column: 1476-4598-13-28-S1.xlsx-Camps_TableS8-Supplementary_table_8
Genes (9): AGO2 AGO4 DDX5 RAN RPL11 RPL30 RPS6 TTF2 XPO5
